Gene lists read by software from the paper's tables and supplementary files (Rummagene). Names were converted to human gene symbols, whatever the organism studied; row order is not kept.

Genes (212): ABL1, AFF2, AJUBA, AKT2, ALK, ALOX12B, ANO1, APC, ARID1A, ARID1B, ATAD2, ATM, ATR, ATRX, AURKB, AXL, BAP1, BCL11A, BCL11B, BCL2, BCL3, BRAF, BRCA1, BRIP1, CARD11, CASP8, CCDC89, CCNE1, CCSER1, CD274, CDC73, CDH1, CDH13, CDH20, CDH5, CDK12, CDKN1B, CHD1, CHD3, CHD4, CHD5, CHEK2, CIC, COX18, CPSF3, CREBBP, CUL1, CUL4B, CUX1, CYP2A6, DAXX, DCC, DDR2, DDX11, DEPDC5, DICER1, DLGAP2, DOT1L, DPF2, DSG3, DUSP4, EML4, EP300, ERBB3, ERBB4, ERG, ESR1, ETV6, FANCD2, FANCE, FANCM, FAT1, FAT3, FBXW7, FGFR1, FGFR3, FLG, FLG2, FLRT3, FLT1, FOXC1, FRK, GATA1, GATA3, GRIN2A, HDAC10, HNF4A, HRAS, IGF1R, IGF2R, IGFBP3, IKZF3, ING1, INPP4B, INTS4, IRAK1, IRF2, IRF4, IRS2, JAK1, JAK3, KAT6A, KAT6B, KDM4A, KDM4B, KDM4C, KDM5C, KIT, KMT2A, KMT2B, KMT2C, KMT2D, LATS1, LONRF1, MAP2K2, MAP2K4, MAP3K1, MAP3K13, MAPKBP1, MECOM, MED12, MEN1, MLH1, MLH3, MOB1B, MORC1, MTAP, MTOR, MYH9, NCOR1, NEGR1, NF1, NKX2-1, NOTCH1, NOTCH2, NOTCH4, NSD1, NSD2, NTNG1, PAK5, PALB2, PARP1, PARP2, PBRM1, PCDH15, PDE4D, PDGFRB, PDK1, PEG10, PHLPP2, PIK3C2G, PIK3C3, PIK3CA, PIK3CB, PIK3CG, PIK3R1, PIK3R2, PIK3R6, PIM2, PLAT, PLK2, POLD1, POLE, PPM1E, PPP1R3A, PPP2R1A, PRKAR1A, PRKCA, PRKDC, PRKN, PTEN, PTPN22, PTPRD, PTPRN2, RAC1, RAD51D, RAF1, RALA, RB1, RBFOX1, RET, RNF32, ROBO1, ROBO2, RPS6KA5, RPTOR, RSPO4, RUNX1, SDK1, SETD2, SIM1, SLIT2, SMARCA4, SMARCAD1, SMARCAL1, SMARCD1, SPEN, STK11, STXBP5L, TACC3, TBC1D7, TBX3, TERT, TET2, TEX15, TNKS2, TP53, TPR, TRRAP, TSC1, WDFY4, ZNF703
Column: 41523_2018_70_MOESM1_ESM.xlsx-Suppl_Table_S1_SNVs-Gene_Name
Caption: Supplementary TablesConsent Form

Genes (32): ATM, BARD1, BCL2L11, BRCA1, CBFB, CDK12, CDKN1B, CHD1, EP300, FAT3, FLG, FLT1, GATA3, JAK2, KDM4B, KMT2C, KYNU, MAP2K4, MORC1, MST1, NSD1, PDE4D, PDGFRB, PEG10, PIK3CA, PIK3R6, PTEN, RUNX1, SELL, SMARCA2, TP53, WWOX
Column: 41523_2018_70_MOESM1_ESM.xlsx-Indels-Gene_Name
Caption: Supplementary TablesConsent Form

Genes (320): ABL1, ABL2, ACTL6A, ADGRA2, AKAP9, AKT2, AKT3, ANO1, ARFRP1, ARID5B, ARRDC3, ASPSCR1, ATAD2, ATR, AURKA, AXIN1, BACH1, BACH2, BCL2A1, BCL2L1, BCL3, BCL6, BCL7C, BDH1, BHLHE40, BIRC2, BIRC3, BIRC7, BLM, BPNT2, BRAF, BRD7, BRD9, BRIP1, BTG1, CARD11, CBFB, CCND1, CCND2, CCND3, CCNE1, CD19, CD79A, CD79B, CDC73, CDH1, CDH5, CDK12, CDK17, CDK4, CDK6, CDKN1B, CDKN2A, CDKN2B, CDKN2C, CEBPA, CHD1, CHD4, CHODL, COPS5, COX18, CTCF, CUL1, CUL4A, DAXX, DDR2, DDX11, DKK1, DPF1, DTX2, DUSP4, EIF3E, ELK3, ELK4, EMSY, EP300, ERBB2, ESR1, ESRP1, ETV5, ETV6, EZH2, FANCA, FANCD2, FANCE, FANCI, FANCL, FCGR2A, FCGR3A, FGF10, FGF12, FGF19, FGF23, FGF3, FGF4, FGF6, FGFR1, FGFR2, FGFR4, FH, FLG, FLG2, FLT4, FOXA1, FOXC1, FOXL2, FOXM1, FRK, FRS2, GAB2, GATA3, GMDS, GNA11, GNAS, GOPC, GPS2, GRB2, GRIN2A, GRM3, GSK3B, H3-3A, HAX1, HDAC10, HGF, HLA-A, HLA-B, HLA-C, HRNR, HSP90AA1, HSP90AB1, IDH2, IFNG, IGF1R, IKBKE, IL7R, ING1, INTS4, IRF4, IRS2, JAK1, JAK2, KAT6A, KAT6B, KDM2A, KDM2B, KDM4A, KDM4C, KDM5A, KDR, KEAP1, KHDRBS3, KIF5B, KIT, KLHL6, KMT2B, KMT2C, KRAS, LAG3, LATS1, MAP2K1, MAP2K2, MAP3K13, MAP3K7, MAPK3, MBD4, MBNL1, MCL1, MDM2, MDM4, MECOM, MGMT, MLH1, MMP16, MOB1B, MPL, MSH2, MSH3, MSH6, MYB, MYC, MYH9, NAALADL2, NDE1, NDRG1, NEGR1, NF1, NF2, NFKBIA, NOTCH1, NOTCH2, NOTCH4, NSD1, NSD3, NTRK1, NTRK3, PAF1, PALB2, PARD6G, PARP1, PARP10, PCDH15, PDGFRA, PEA15, PEG10, PHF10, PHF12, PHLPP2, PHOX2B, PIK3C2G, PIK3CA, PIK3CB, PIK3R2, PIK3R3, PIK3R4, PIM1, PIM3, PKHD1, PKM, PLAT, PLXDC2, POU5F1, PPARA, PPARG, PPIF, PPM1E, PPM1L, PPP2R1A, PPP6C, PRDM1, PRDM9, PREX2, PRKAR1A, PRKCA, PRKCB, PRKCG, PRKDC, PRLR, PROZ, PRRX1, PRSS1, PTCH2, PTPRD, PTPRN2, RABGEF1, RAD21, RAD51B, RAD51C, RAD52, RBFOX1, REG4, REL, RHEB, RICTOR, RIT1, RNF19A, RNF43, ROPN1L, ROS1, RPS6KB1, RPS6KC1, RPTN, RPTOR, RSPO2, RUNX1, SDK1, SELL, SFRP1, SIM1, SLC35F3, SLC45A3, SMAD3, SMARCA2, SMARCB1, SMARCD2, SMARCD3, SMARCE1, SMO, SNX31, SOCS1, SOX17, SOX2, SOX9, SPOP, ST8SIA4, STK3, STRADA, STXBP5L, TACC1, TBC1D7, TBX20, TCF7, TCF7L2, TEAD4, TERT, TGFBR2, TMPRSS2, TNFSF10, TP63, TPR, TRRAP, TSTD1, TTK, TUBD1, U2AF1, VEGFA, VHL, VTI1A, WHR1, WSB1, WT1, WWOX, YAF2, YAP1, ZC3H13, ZNF132, ZNF217, ZNF324, ZNF639, ZNF703, ZNF704
Column: 41523_2018_70_MOESM1_ESM.xlsx-Gains-Gene_Symbol
Caption: Supplementary TablesConsent Form

Genes (18): CDKN2A, CDKN2B, CEBPA, CHEK2, CREBBP, DLGAP2, HRAS, IGF2, IRS2, JAK2, MAP2K4, MAPK7, MTAP, PPP1R3A, PTEN, SLITRK6, SRGAP3, STAT3
Column: 41523_2018_70_MOESM1_ESM.xlsx-Losses-Gene_Symbol
Caption: Supplementary TablesConsent Form

Genes (12): CCNB1, CDK2, CDK4, EIF4E, FANCD2, JUNB, MAP3K7, MAX, PCNA, PIK3R1, RB1, SKP1
Column: 41523_2018_70_MOESM1_ESM.xlsx-Suppl_Table_S2_Pathways-NR3C1
Caption: Supplementary TablesConsent Form

Genes (13): BRCA1, CCNE1, CDK6, CUL1, E2F1, E2F5, EIF4EBP1, FOS, MAP3K14, MCL1, MYC, PIK3CA, SFN
Column: 41523_2018_70_MOESM1_ESM.xlsx-Suppl_Table_S2_Pathways-NF1
Caption: Supplementary TablesConsent Form

Genes (14): BARD1, CCND1, CDK2, CDKN2D, E2F6, FOSB, HBP1, HRAS, IL6R, ITGB1, NUMB, PIK3R1, PRMT1, YWHAH
Column: 41523_2018_70_MOESM1_ESM.xlsx-Suppl_Table_S2_Pathways-GTF2F1
Caption: Supplementary TablesConsent Form

Genes (14): CARM1, E2F3, ERBB2, FANCF, FOS, GRB2, ITCH, JUND, MDM2, PIK3CA, RASGRF1, RB1, TAF10, TFDP1
Column: 41523_2018_70_MOESM1_ESM.xlsx-Suppl_Table_S2_Pathways-GTF2A1
Caption: Supplementary TablesConsent Form

Genes (14): E2F1, FANCA, JUN, LRPPRC, MAP2K4, MYT1, RBPJ, RHOA, RPS6, SOS1, SP1, TAF12, TFE3, TP53
Column: 41523_2018_70_MOESM1_ESM.xlsx-Suppl_Table_S2_Pathways-GTF2B
Caption: Supplementary TablesConsent Form

Genes (13): ARNT, CDC42, CDK2, CDK4, EIF4A1, ERBB3, FANCC, HDAC1, RB1, SHC1, STAT1, TAF9, YWHAH
Column: 41523_2018_70_MOESM1_ESM.xlsx-Suppl_Table_S2_Pathways-POLR2A
Caption: Supplementary TablesConsent Form

Genes (15): CCND1, CCNE1, CDKN1A, DNM1, E2F1, EIF4G1, FANCE, FASLG, HIF1A, IL6, JUN, NFYA, RAC1, RASGRF1, TRRAP
Column: 41523_2018_70_MOESM1_ESM.xlsx-Suppl_Table_S2_Pathways-GTF3A
Caption: Supplementary TablesConsent Form

Genes (14): CDC34, CNTN1, EIF4B, FANCG, GRB2, GRIP1, MAX, MDM2, NFYB, PPP2CA, PTEN, SMAD4, TOPBP1, TP53
Column: 41523_2018_70_MOESM1_ESM.xlsx-Suppl_Table_S2_Pathways-GTF2E1
Caption: Supplementary TablesConsent Form

Genes (13): AXIN1, CARM1, CEBPA, CHEK1, E2F4, GADD45A, GH1, MYT1, NCSTN, NFYC, PTK2, SMAD3, SOS1
Column: 41523_2018_70_MOESM1_ESM.xlsx-Suppl_Table_S2_Pathways-ACTB
Caption: Supplementary TablesConsent Form

Genes (14): APH1A, CDKN1A, CDKN1B, DGCR8, ESR1, GADD45A, HCK, IRS1, MAPK14, PIN1, RB1, SP1, TRRAP, WEE1
Column: 41523_2018_70_MOESM1_ESM.xlsx-Suppl_Table_S2_Pathways-SMARCB1
Caption: Supplementary TablesConsent Form

Genes (14): AKT1, BCL2, CDK4, CDKN1A, DROSHA, EP300, HDAC1, HDAC7, JAK1, MYC, PAK2, PSENEN, RYBP, TSC1
Column: 41523_2018_70_MOESM1_ESM.xlsx-Suppl_Table_S2_Pathways-SMARCE1
Caption: Supplementary TablesConsent Form

Genes (14): ABL1, APH1B, ATM, CITED2, CREB1, GRB2, JMY, LMO4, PDK2, RPS6KA1, SKP2, TIMP3, TSC2, YY1
Column: 41523_2018_70_MOESM1_ESM.xlsx-Suppl_Table_S2_Pathways-SMARCC2
Caption: Supplementary TablesConsent Form

Genes (14): CDK1, DNER, E2F2, ENO1, FKBP1A, IL6, ILK, RPS27L, SOS1, SP1, TGFB1, TP53, USP28, WEE1
Column: 41523_2018_70_MOESM1_ESM.xlsx-Suppl_Table_S2_Pathways-SMARCC1
Caption: Supplementary TablesConsent Form

Genes (14): ATF2, BCAR1, CDC25C, CDKN2A, CEBPA, DHFR, EGFR, GHR, NDRG1, PAK3, PIK3R1, PRKDC, SHC1, YY1
Column: 41523_2018_70_MOESM1_ESM.xlsx-Suppl_Table_S2_Pathways-SMARCD1
Caption: Supplementary TablesConsent Form

Genes (12): BRCA1, CCNA1, DLK1, EPHA2, FOXO3, GCK, HDAC1, KAT2A, MAPK1, PAK3, PDK2, RAC1
Column: 41523_2018_70_MOESM1_ESM.xlsx-Suppl_Table_S2_Pathways-ARID1A
Caption: Supplementary TablesConsent Form

Genes (13): CHEK2, GSK3B, HGF, MAP4K3, MAPK3, MYCBP, PDPK1, PIK3CB, PKM, PKN2, POLD1, RBBP4, TYK2
Column: 41523_2018_70_MOESM1_ESM.xlsx-Suppl_Table_S2_Pathways-SMARCA4
Caption: Supplementary TablesConsent Form

Genes (13): ATM, ATR, E2F7, ENO1, HIC1, MAP4K4, PGM1, PIK3CD, PKMYT1, RAF1, RHEB, SOCS3, ZBTB17
Column: 41523_2018_70_MOESM1_ESM.xlsx-Suppl_Table_S2_Pathways-TBP
Caption: Supplementary TablesConsent Form

Genes (13): ADAM12, ATM, ATR, CDKN2C, FOXO1, LDHA, MAP2K2, MAP4K5, PIK3CG, POU4F2, RPS6KB1, SUPT3H, YWHAQ
Column: 41523_2018_70_MOESM1_ESM.xlsx-Suppl_Table_S2_Pathways-POTEF
Caption: Supplementary TablesConsent Form

Genes (11): CDC25A, CHEK1, FURIN, MAP2K1, MAP4K1, MCM3, PGK1, PPM1J, PTEN, RUVBL1, STAT3
Column: 41523_2018_70_MOESM1_ESM.xlsx-Suppl_Table_S2_Pathways-Unnamed_19
Caption: Supplementary TablesConsent Form

Genes (11): ALDOA, BRCA1, DTX1, DUSP5, EP300, JAK2, MKNK1, RPS6KA1, STAT3, SUPT7L, TP53
Column: 41523_2018_70_MOESM1_ESM.xlsx-Suppl_Table_S2_Pathways-Unnamed_20
Caption: Supplementary TablesConsent Form

Genes (11): AKT1, CBL, CDK1, CDKN2B, CREB1, FOXA1, HBP1, KAT5, MAP2K3, PDPK1, PIAS3
Column: 41523_2018_70_MOESM1_ESM.xlsx-Suppl_Table_S2_Pathways-Unnamed_21
Caption: Supplementary TablesConsent Form

Genes (11): AKT1, CDC25C, CDKN2A, ETS1, IL4, MAP2K7, MCL1, MITF, PPP2R5D, RUVBL2, TGFA
Column: 41523_2018_70_MOESM1_ESM.xlsx-Suppl_Table_S2_Pathways-Unnamed_22
Caption: Supplementary TablesConsent Form

Genes (10): CDKN1A, CDKN2A, HRAS, ID2, MAP2K2, MARK2, PDZD2, PRMT5, SCN3B, STAT1
Column: 41523_2018_70_MOESM1_ESM.xlsx-Suppl_Table_S2_Pathways-Unnamed_23
Caption: Supplementary TablesConsent Form

Genes (10): CDC6, CDKN1B, F9, HMOX1, MAP2K1, NOTCH4, PIAS1, SLC25A6, SPTLC3, VDR
Column: 41523_2018_70_MOESM1_ESM.xlsx-Suppl_Table_S2_Pathways-Unnamed_24
Caption: Supplementary TablesConsent Form

Genes (9): CDC25A, EPS15, HSP90B1, IL6ST, MAP3K11, PAK3, PFKL, SKP2, TAP1
Column: 41523_2018_70_MOESM1_ESM.xlsx-Suppl_Table_S2_Pathways-Unnamed_25
Caption: Supplementary TablesConsent Form

Genes (8): CDK1, CEBPD, FURIN, GNE, MAP3K1, NOTCH1, PI4KA, TYRP1
Column: 41523_2018_70_MOESM1_ESM.xlsx-Suppl_Table_S2_Pathways-Unnamed_26
Caption: Supplementary TablesConsent Form

Genes (10): CHUK, MTOR, MTTP, NOS2, PIK3CB, POLD1, PTCRA, S100A2, TIMP1, XRCC1
Column: 41523_2018_70_MOESM1_ESM.xlsx-Suppl_Table_S2_Pathways-Unnamed_27
Caption: Supplementary TablesConsent Form

Genes (10): AKT1, GATA3, IKBKB, LBP, PAK3, PIK3CB, PIK3CD, PML, REG1A, SIRT1
Column: 41523_2018_70_MOESM1_ESM.xlsx-Suppl_Table_S2_Pathways-Unnamed_28
Caption: Supplementary TablesConsent Form

Genes (10): ADAM10, BCL6, CRP, FECH, MAP2K6, PIK3CD, PIK3CG, PKMYT1, POLD1, TK1
Column: 41523_2018_70_MOESM1_ESM.xlsx-Suppl_Table_S2_Pathways-Unnamed_29
Caption: Supplementary TablesConsent Form

Genes (10): ABCG2, FGG, HIC1, MAP3K4, MAP4K4, MIB1, NCOA2, PIK3CG, TKT, YWHAQ
Column: 41523_2018_70_MOESM1_ESM.xlsx-Suppl_Table_S2_Pathways-Unnamed_30
Caption: Supplementary TablesConsent Form

Genes (9): ENG, HDAC9, LGALS12, MAP3K12, MCL1, PERP, RANBP1, REXO2, SKP2
Column: 41523_2018_70_MOESM1_ESM.xlsx-Suppl_Table_S2_Pathways-Unnamed_31
Caption: Supplementary TablesConsent Form

Genes (9): ANTXR1, BID, DHFR, EIF3A, HK2, IL23A, MTG1, MYC, PAK1
Column: 41523_2018_70_MOESM1_ESM.xlsx-Suppl_Table_S2_Pathways-Unnamed_32
Caption: Supplementary TablesConsent Form

Genes (9): ANTXR1, EPO, GGH, KITLG, MMAB, MYC, NDRG1, PAK2, VAV1
Column: 41523_2018_70_MOESM1_ESM.xlsx-Suppl_Table_S2_Pathways-Unnamed_33
Caption: Supplementary TablesConsent Form

Genes (9): BTG2, CEBPB, JUN, MMAB, MTG1, RBBP8, SERPINA2, SP1, TF
Column: 41523_2018_70_MOESM1_ESM.xlsx-Suppl_Table_S2_Pathways-Unnamed_34
Caption: Supplementary TablesConsent Form

Genes (7): A2M, ATM, BNIP3L, HK1, NEURL1, RAF1, SERPINA2
Column: 41523_2018_70_MOESM1_ESM.xlsx-Suppl_Table_S2_Pathways-Unnamed_35
Caption: Supplementary TablesConsent Form

Genes (6): ADM, APAF1, MAPK9, MET, MYC, SPEN
Column: 41523_2018_70_MOESM1_ESM.xlsx-Suppl_Table_S2_Pathways-Unnamed_36
Caption: Supplementary TablesConsent Form

Genes (6): APC, IRF1, IRF5, KDM1A, MAPK10, PFKFB3
Column: 41523_2018_70_MOESM1_ESM.xlsx-Suppl_Table_S2_Pathways-Unnamed_37
Caption: Supplementary TablesConsent Form

Genes (6): AKT1, CACNA1C, CP, FBXW7, MAP3K13, PIDD1
Column: 41523_2018_70_MOESM1_ESM.xlsx-Suppl_Table_S2_Pathways-Unnamed_38
Caption: Supplementary TablesConsent Form

Genes (6): CDKN1B, CSRP1, GATA2, IGFBP3, LNX1, MAPK7
Column: 41523_2018_70_MOESM1_ESM.xlsx-Suppl_Table_S2_Pathways-Unnamed_39
Caption: Supplementary TablesConsent Form

Genes (5): ATF3, CDKN2A, EHHADH, MAP2K5, MTG1
Column: 41523_2018_70_MOESM1_ESM.xlsx-Suppl_Table_S2_Pathways-Unnamed_40
Caption: Supplementary TablesConsent Form

Genes (5): CDKN3, COL18A1, CXCL12, FOSL2, MAP3K2
Column: 41523_2018_70_MOESM1_ESM.xlsx-Suppl_Table_S2_Pathways-Unnamed_41
Caption: Supplementary TablesConsent Form

Genes (5): CREBBP, CXCR4, IL6R, MAP3K3, RB1
Column: 41523_2018_70_MOESM1_ESM.xlsx-Suppl_Table_S2_Pathways-Unnamed_42
Caption: Supplementary TablesConsent Form

Genes (5): DSP, IL6ST, MAP3K8, PTEN, TERT
Column: 41523_2018_70_MOESM1_ESM.xlsx-Suppl_Table_S2_Pathways-Unnamed_43
Caption: Supplementary TablesConsent Form

Genes (5): EIF4E, ELK1, IGFBP1, RPSA, TSC2
Column: 41523_2018_70_MOESM1_ESM.xlsx-Suppl_Table_S2_Pathways-Unnamed_44
Caption: Supplementary TablesConsent Form

Genes (5): FGF4, GNE, MAPK11, PLK3, TFF3
Column: 41523_2018_70_MOESM1_ESM.xlsx-Suppl_Table_S2_Pathways-Unnamed_45
Caption: Supplementary TablesConsent Form

Genes (5): BNIP3, GPX1, KAT2A, MAPK13, PIK3CA
Column: 41523_2018_70_MOESM1_ESM.xlsx-Suppl_Table_S2_Pathways-Unnamed_46
Caption: Supplementary TablesConsent Form

Genes (5): GDNF, MAD2L1, NPM1, PIK3CD, TRRAP
Column: 41523_2018_70_MOESM1_ESM.xlsx-Suppl_Table_S2_Pathways-Unnamed_48
Caption: Supplementary TablesConsent Form

Genes (5): MAP3K5, MDM2, MXI1, PIK3CG, PLIN2
Column: 41523_2018_70_MOESM1_ESM.xlsx-Suppl_Table_S2_Pathways-Unnamed_49
Caption: Supplementary TablesConsent Form

Genes (5): CA9, FAS, MAP2K6, ORC1, PKN2
Column: 41523_2018_70_MOESM1_ESM.xlsx-Suppl_Table_S2_Pathways-Unnamed_51
Caption: Supplementary TablesConsent Form

Genes (5): BAX, CREBBP, MAPK1, PTPN11, SERPINE1
Column: 41523_2018_70_MOESM1_ESM.xlsx-Suppl_Table_S2_Pathways-Unnamed_52
Caption: Supplementary TablesConsent Form

Genes (5): EDN1, JUN, MAP2K4, MAPK3, SERPINB2
Column: 41523_2018_70_MOESM1_ESM.xlsx-Suppl_Table_S2_Pathways-Unnamed_53
Caption: Supplementary TablesConsent Form

Genes (5): CSRP3, EIF4E, HTT, MAPK8, PLAU
Column: 41523_2018_70_MOESM1_ESM.xlsx-Suppl_Table_S2_Pathways-Unnamed_54
Caption: Supplementary TablesConsent Form

Genes (5): F3, FOSL1, PCNA, POLA1, PSG1
Column: 41523_2018_70_MOESM1_ESM.xlsx-Suppl_Table_S2_Pathways-Unnamed_55
Caption: Supplementary TablesConsent Form

Genes (5): FOSL2, MAP4K2, POU4F1, PRB3, TNFSF11
Column: 41523_2018_70_MOESM1_ESM.xlsx-Suppl_Table_S2_Pathways-Unnamed_56
Caption: Supplementary TablesConsent Form

Genes (5): DDB2, HNF4A, MAPK12, PSG1, THOC1
Column: 41523_2018_70_MOESM1_ESM.xlsx-Suppl_Table_S2_Pathways-Unnamed_57
Caption: Supplementary TablesConsent Form

Genes (5): DKK1, KCNA4, LRPPRC, NR2C2, PTGDR
Column: 41523_2018_70_MOESM1_ESM.xlsx-Suppl_Table_S2_Pathways-Unnamed_58
Caption: Supplementary TablesConsent Form

Genes (5): AIMP2, FDXR, KCNA5, RBBP8, RNASEH2A
Column: 41523_2018_70_MOESM1_ESM.xlsx-Suppl_Table_S2_Pathways-Unnamed_59
Caption: Supplementary TablesConsent Form

Genes (5): APC, GRAP2, KIF2A, MTG1, OPN1LW
Column: 41523_2018_70_MOESM1_ESM.xlsx-Suppl_Table_S2_Pathways-Unnamed_60
Caption: Supplementary TablesConsent Form

Genes (5): HDAC2, KCNH4, NT5E, RRM1, SIRPA
Column: 41523_2018_70_MOESM1_ESM.xlsx-Suppl_Table_S2_Pathways-Unnamed_61
Caption: Supplementary TablesConsent Form

Genes (567): ABL1, ABL2, ACTL6A, ACTL6B, ACVR1B, ACVR2A, ADGRA2, AFF2, AJUBA, AKT1, AKT2, AKT3, ALK, ALOX12B, AMER1, ANAPC1, ANO1, APC, AR, ARAF, ARFRP1, ARHGEF39, ARID1A, ARID1B, ARID2, ARID5B, ATAD2, ATM, ATR, ATRX, AURKA, AURKB, AXIN1, AXL, B3GAT1, BACH1, BACH2, BAP1, BARD1, BCL11A, BCL11B, BCL2A1, BCL2L1, BCL2L11, BCL3, BCL6, BCL7A, BCL7B, BCL7C, BCOR, BDH1, BIRC2, BIRC3, BIRC7, BLM, BOK, BRAF, BRCA1, BRCA2, BRD4, BRD7, BRD9, BRIP1, BTG1, BTK, CABLES1, CARD11, CASP8, CBFB, CBL, CCND1, CCND2, CCND3, CCNE1, CCSER1, CD19, CD274, CD79A, CD79B, CDA, CDC73, CDH1, CDH13, CDH20, CDH3, CDH5, CDH6, CDK12, CDK17, CDK2, CDK4, CDK6, CDKN1A, CDKN1B, CDKN2A, CDKN2B, CDKN2C, CEBPA, CHD1, CHD3, CHD4, CHD5, CHEK1, CHEK2, CHFR, CHSY3, CHUK, CIC, COPS5, COX18, CPSF3, CREBBP, CRKL, CSF1, CSF1R, CTCF, CTLA4, CTNNB1, CUL1, CUL4A, CUL4B, CUX1, CYP17A1, DAXX, DCC, DDR2, DDX11, DEPDC5, DICER1, DIS3, DKK1, DLGAP2, DNMT3A, DOT1L, DPF1, DPF2, DPF3, DSG3, DTX2, DUSP4, EED, EGFR, EIF1AX, ELK3, ELK4, ELMO1, EML4, EMSY, EP300, EPAS1, EPHA2, EPHA3, EPHA6, EPHA7, ERBB2, ERBB3, ERBB4, ERCC1, ERCC2, ERG, ESR1, ESR2, ETV1, ETV4, ETV5, ETV6, EWSR1, EZH2, FANCA, FANCC, FANCD2, FANCE, FANCG, FANCI, FANCL, FANCM, FAT1, FAT3, FBXW7, FCGR2A, FCGR3A, FGF10, FGF12, FGF14, FGF19, FGF23, FGF3, FGF4, FGF6, FGFR1, FGFR2, FGFR3, FGFR4, FH, FLG, FLG2, FLI1, FLT1, FLT3, FLT4, FOXA1, FOXC1, FOXL2, FOXM1, FOXP1, FRK, FRS2, GAB2, GATA1, GATA3, GLI1, GMDS, GNA11, GNAQ, GNAS, GPC6, GPS2, GRB2, GRIN2A, GSK3B, H3-3A, HAVCR2, HAX1, HDAC10, HGF, HIF1A, HLA-A, HLA-B, HLA-C, HNF4A, HOXA13, HRAS, HRNR, HSP90AA1, HSP90AB1, HSP90B1, IDH1, IDH2, IFNG, IGF1, IGF1R, IGF2, IGF2R, IKBKE, IL7R, ING1, INPP4B, INSR, INTS4, IRAK1, IRF2, IRF4, IRS2, JAK1, JAK2, JAK3, KAT6A, KAT6B, KDM1A, KDM2A, KDM2B, KDM3B, KDM4A, KDM4B, KDM4C, KDM5A, KDM5C, KDM6A, KDR, KEAP1, KIF5B, KIT, KLF4, KLHL6, KMT2A, KMT2B, KMT2C, KMT2D, KRAS, KYNU, LAG3, LATS1, LATS2, LMO1, LONRF1, LTK, MACROD2, MAP2K1, MAP2K2, MAP2K4, MAP3K1, MAP3K13, MAP3K7, MAPK1, MAPK3, MAPK7, MAPKBP1, MAX, MCL1, MDM2, MDM4, MECOM, MED12, MELK, MEN1, MET, MGMT, MITF, MLH1, MLH3, MOB1A, MOB1B, MORC1, MPL, MSH2, MSH3, MSH6, MST1, MST1R, MTAP, MTOR, MYB, MYC, MYCL, MYCN, MYH9, NAALADL2, NCOR1, NEGR1, NF1, NF2, NFE2L2, NFKBIA, NKX2-1, NOTCH1, NOTCH2, NOTCH3, NOTCH4, NPM1, NRAS, NSD1, NSD2, NSD3, NT5C2, NTNG1, NTRK1, NTRK2, NTRK3, PAF1, PAK5, PALB2, PARD6G, PARP1, PARP10, PARP2, PARP3, PARP4, PAX3, PAX8, PBRM1, PCDH15, PDCD1, PDCD1LG2, PDE4D, PDGFRA, PDGFRB, PDK1, PDPK1, PEA15, PEG10, PGM5, PHF10, PHF12, PHF6, PHLPP2, PHOX2B, PIK3C2G, PIK3C3, PIK3CA, PIK3CB, PIK3CG, PIK3R1, PIK3R2, PIK3R3, PIK3R4, PIK3R5, PIK3R6, PIM1, PIM2, PIM3, PKHD1, PLAT, PLK2, PMS2, POLD1, POLE, PORCN, PPARA, PPARG, PPM1E, PPP1R3A, PPP2R1A, PPP6C, PRDM1, PREX2, PRKAR1A, PRKCA, PRKCB, PRKCG, PRKDC, PRKN, PRLR, PRMT5, PROZ, PRRX1, PRSS1, PRX, PTCH1, PTCH2, PTEN, PTP4A1, PTPN11, PTPN22, PTPRD, PTPRN2, RABGEF1, RAC1, RAD21, RAD50, RAD51, RAD51B, RAD51C, RAD51D, RAD52, RAF1, RALA, RALB, RB1, RBFOX1, RBM10, REG4, REL, RET, RHEB, RHOA, RICTOR, RIOK3, RIT1, RNF19A, RNF32, RNF43, ROBO1, ROBO2, ROS1, RPS6KA5, RPS6KB1, RPS6KC1, RPTN, RPTOR, RSPO1, RSPO2, RSPO3, RSPO4, RUNX1, SAV1, SDK1, SELL, SETD2, SF3B1, SFRP1, SGK1, SH2B3, SIM1, SKP2, SLIT2, SMAD2, SMAD3, SMAD4, SMARCA1, SMARCA2, SMARCA4, SMARCA5, SMARCAD1, SMARCAL1, SMARCB1, SMARCC1, SMARCC2, SMARCD1, SMARCD2, SMARCD3, SMARCE1, SMO, SNTG2, SNX31, SOCS1, SOX17, SOX2, SOX9, SPEN, SPOP, SS18, STAG2, STAT3, STING1, STK11, STK3, STRADA, STXBP5L, SUFU, SUZ12, TAB3, TACC1, TACC3, TBC1D7, TBX3, TCF7, TCF7L1, TCF7L2, TEAD4, TERT, TET2, TEX15, TFE3, TGFBR2, TLR3, TMPRSS2, TNFSF10, TNKS, TNKS2, TOP1, TP53, TP63, TP73, TPK1, TPR, TRAF2, TRAF3, TRAF7, TRRAP, TSC1, TSC2, TSHR, TSTD1, TTK, TUBD1, U2AF1, VEGFA, VHL, VTI1A, WDFY4, WDR5, WHR1, WRN, WSB1, WT1, WWOX, XRCC1, YAF2, YAP1, ZC3H13, ZEB2, ZNF132, ZNF217, ZNF324, ZNF639, ZNF703, ZNF704
Column: 41523_2018_70_MOESM1_ESM.xlsx-Suppl_Table_S5_PC_Gene_Desc-Gene
Caption: Supplementary TablesConsent Form

Paper: PMC6062514
